Source: Rummagene, which extracts columns of genes from supplementary tables. Genes are given as human symbols even where the study used another organism, and not in the table's order.

Genes (7): APC, ARID1A, ARID1B, ATM, ATRX, AXIN2, BRAF
Column: PDI3-3-e70009-s001.docx-0-ALK

Genes (7): BRIP1, CCND1, CDC25A, CDK12, CDK4, CDKN2A, CDKN2B
Column: PDI3-3-e70009-s001.docx-0-BRCA1

Genes (7): DDX1, EBF1, FGFR1, FGFR4, HMGA2, HRAS, KIT
Column: PDI3-3-e70009-s001.docx-0-CREBBP

Genes (7): KRAS, MDM2, MYCN, NBAS, NF1, NME1, NRAS
Column: PDI3-3-e70009-s001.docx-0-KNTC1

Genes (7): OS9, PHOX2B, PTPN11, PTPRD, RAD51C, RBMS3, SDHA
Column: PDI3-3-e70009-s001.docx-0-ODC1

Genes (5): SHANK2, SLX4, SMARCE1, TERT, TP53
Column: PDI3-3-e70009-s001.docx-0-SFN

Genes (11): AURKA, BLM, BRCA1, BRCA2, CCNA2, CHEK1, E2F1, MAD2L1, PLK1, RAD51, RFC3
Column: PDI3-3-e70009-s001.docx-1-Gene_symbol

Paper: PMC12258108
